Paper: PMC7520945
Gene lists read by software from the paper's tables and supplementary files (Rummagene). Names were converted to human gene symbols, whatever the organism studied; row order is not kept.

Column: v1.xml-Table_1-Unnamed_5
Genes (5): ZNF592, CD36, EMB, YPEL2, PITX2
